Paper: PMC10182711
Source: Rummagene, which extracts columns of genes from supplementary tables. Genes are given as human symbols even where the study used another organism, and not in the table's order.

Column: 12906_2023_Article_3976.nxml--Protein
Caption: and the top ten targets ranked by degree were selected for molecular docking (Table **2**)  Information on the molecular docking of diosmin with the top 10 targetsCASP3RHOAMMP9ESR1CDC42
Genes (5): ANXA5 EGFR HSP90AA1 IGF1 SRC

Column: 12906_2023_Article_3976.nxml--Protein_1
Caption: and the top ten targets ranked by degree were selected for molecular docking (Table **2**)  Information on the molecular docking of diosmin with the top 10 targetsCASP3RHOAMMP9ESR1CDC42
Genes (5): CASP3 CDC42 ESR1 MMP9 RHOA
